Paper: PMC5336308
Gene lists read by software from the paper's tables and supplementary files (Rummagene). Names were converted to human gene symbols, whatever the organism studied; row order is not kept.

Column: ppat.1006224.s012.xlsx-Gene_name_alphabetical_order-GeneName; ppat.1006224.s012.xlsx-Gene_Ranking-GeneName
Caption: flexneri-induced NF-κB activation downstream of TRAF6 and RIPK2 [8], was the strongest negative hit (**S2 Table**)  Results of the human kinome screen.Data show Z-scored values of total cell counts, infection rates and IL-8 measurements obtained with CellProfiler for all genes targeted by the human kinome library (see Materials and Methods). Data are shown for all 3 individual sequences/gene or pooled.(XLSX)  Click here for additional data file
Genes (673): AAK1, ABL1, ABL2, ACVR1, ACVR1B, ACVR1C, ACVR2A, ACVR2B, ACVRL1, ADCK2, ADCK5, ADK, ADPGK, AGK, AK1, AK2, AK3, AK5, AK7, AK8, AKAP12, AKAP14, AKAP7, AKAP8, AKAP8L, AKT1, AKT2, AKT3, ALDH18A1, ALK, ALPK1, ALPK2, ALPK3, AMHR2, ANKK1, ARAF, ASB10, ATM, ATMIN, ATR, AURKA, AURKAIP1, AURKB, AURKC, AXL, BCKDK, BLK, BMP2K, BMPR1A, BMPR1B, BMPR2, BMX, BRAF, BRSK1, BRSK2, BTK, BUB1, BUB1B, CAMK1, CAMK1D, CAMK1G, CAMK2A, CAMK2B, CAMK2D, CAMK2G, CAMK2N1, CAMK4, CAMKK1, CAMKK2, CAMKV, CASK, CAVIN3, CD2, CDC42BPA, CDC42BPB, CDC42BPG, CDC42SE2, CDC7, CDK1, CDK10, CDK12, CDK13, CDK14, CDK15, CDK16, CDK17, CDK18, CDK19, CDK2, CDK20, CDK4, CDK5, CDK6, CDK7, CDK8, CDK9, CDKL1, CDKL2, CDKL3, CDKL4, CDKL5, CERK, CERT1, CHEK1, CHEK2, CHKA, CHUK, CIB1, CIB4, CILK1, CKB, CKM, CKMT2, CLK1, CLK2, CLK3, CLK4, CMPK1, CNKSR1, CNKSR3, COASY, COQ8B, CRIM1, CSF1R, CSK, CSNK1A1, CSNK1A1L, CSNK1D, CSNK1E, CSNK1G1, CSNK1G2, CSNK1G3, CSNK2A2, DAPK1, DAPK2, DAPK3, DCAKD, DCK, DCLK1, DCLK2, DCLK3, DDR2, DGKA, DGKB, DGKD, DGKE, DGKG, DGKH, DGKI, DGKK, DGKQ, DGKZ, DGUOK, DMPK, DNAJC6, DOK1, DSTYK, DTYMK, DYRK1A, DYRK1B, DYRK2, DYRK3, DYRK4, EEF2K, EGFR, EIF2AK1, EIF2AK2, EIF2AK3, EIF2AK4, EPHA1, EPHA10, EPHA2, EPHA3, EPHA4, EPHA5, EPHA6, EPHA7, EPHA8, EPHB1, EPHB2, EPHB3, EPHB4, EPHB6, ERBB2, ERBB3, ERBB4, ERN1, ERN2, ETNK1, ETNK2, FASTK, FCSK, FER, FES, FGFR1, FGFR2, FGFR3, FGFR4, FGFRL1, FGGY, FGR, FLT1, FLT3, FLT4, FN3K, FN3KRP, FRK, FYN, GAK, GALK1, GALK2, GCK, GCKR, GK2, GK5, GLYCTK, GNE, GRIP2, GRK1, GRK2, GRK3, GRK4, GRK5, GRK6, GRK7, GSAP, GSK3A, GSK3B, GUK1, HASPIN, HCK, HGS, HIPK1, HIPK2, HIPK3, HIPK4, HK1, HK2, HK3, HKDC1, HUNK, IGF1R, IGFN1, IGSF22, IKBKB, IKBKE, IKBKG, ILK, INSR, INSRR, IP6K1, IP6K2, IP6K3, IPMK, IPPK, IQCH, IRAK1, IRAK2, IRAK3, IRAK4, ITK, ITPK1, ITPKA, ITPKB, ITPKC, JAK1, JAK2, JAK3, KDR, KHK, KIT, KSR1, KSR2, LAMTOR3, LATS2, LCK, LIMK1, LIMK2, LMTK1, LMTK2, LMTK3, LRPPRC, LRRK1, LRRK2, LTK, LYN, MADD, MAGI1, MAGI2, MAGI3, MAK, MAP2K1, MAP2K2, MAP2K3, MAP2K4, MAP2K5, MAP2K6, MAP2K7, MAP3K1, MAP3K10, MAP3K11, MAP3K12, MAP3K13, MAP3K14, MAP3K15, MAP3K19, MAP3K2, MAP3K20, MAP3K3, MAP3K4, MAP3K5, MAP3K6, MAP3K7, MAP3K7CL, MAP3K8, MAP3K9, MAP4K1, MAP4K2, MAP4K3, MAP4K4, MAP4K5, MAPK1, MAPK10, MAPK11, MAPK12, MAPK13, MAPK14, MAPK15, MAPK3, MAPK4, MAPK6, MAPK7, MAPK8, MAPK9, MAPKAPK2, MAPKAPK3, MAPKAPK5, MARK1, MARK2, MARK3, MARK4, MAST1, MAST2, MAST3, MASTL, MATK, MELK, MERTK, MET, MFHAS1, MINK1, MKNK1, MKNK2, MLKL, MOK, MORN1, MOS, MPP1, MPP2, MPP3, MPP4, MPP7, MRC2, MST1R, MTOR, MUSK, MVK, MYLK, MYLK2, MYLK3, MYLK4, NADK, NAGK, NEK1, NEK11, NEK2, NEK3, NEK4, NEK5, NEK6, NEK7, NEK8, NEK9, NIM1K, NLK, NME1, NME3, NME4, NME5, NME6, NME7, NME8, NME9, NMRK1, NMRK2, NRBP1, NRGN, NRK, NTPCR, NTRK1, NTRK2, NTRK3, NUAK1, NUAK2, OXSR1, PACSIN1, PACSIN2, PACSIN3, PAK1, PAK2, PAK3, PAK4, PAK5, PAK6, PALS1, PANK1, PANK2, PANK3, PANK4, PAPSS1, PAPSS2, PASK, PBK, PCM1, PDGFRA, PDGFRB, PDGFRL, PDIK1L, PDK1, PDK2, PDK3, PDK4, PDPK1, PDXK, PEAK1, PFKL, PFKM, PFKP, PGK2, PHKG1, PHKG2, PI4K2A, PI4KA, PI4KB, PICK1, PIK3AP1, PIK3C2A, PIK3C2B, PIK3C2G, PIK3C3, PIK3CA, PIK3CB, PIK3CD, PIK3CG, PIK3R3, PIK3R4, PIM1, PIM2, PIM3, PINK1, PIP4K2A, PIP4K2B, PIP4K2C, PIP5K1B, PIP5K1C, PIP5KL1, PKLR, PKM, PKMYT1, PKN1, PKN2, PKN3, PLK1, PLK2, PLK3, PLK4, PLXNA1, PLXNA2, PLXNA3, PLXNA4, PLXNB1, PLXNB2, PLXNB3, PLXNC1, PLXND1, PMVK, PNCK, PNKP, PRAG1, PRKAA1, PRKAA2, PRKACA, PRKACB, PRKACG, PRKCA, PRKCB, PRKCD, PRKCE, PRKCG, PRKCH, PRKCI, PRKCQ, PRKCSH, PRKCZ, PRKD1, PRKD2, PRKD3, PRKDC, PRKG1, PRKG2, PRKX, PRP4K, PRPS1, PRPS1L1, PRPS2, PRPSAP1, PRPSAP2, PSKH1, PSKH2, PTCD2, PTK2B, PTK6, PTK7, PXK, RAF1, RBKS, RET, RFK, RIOK1, RIOK2, RIOK3, RIPK1, RIPK2, RIPK3, RIPK4, RNASEL, ROCK1, ROCK2, ROR1, ROR2, ROS1, RP2, RPS6KA1, RPS6KA2, RPS6KA3, RPS6KA4, RPS6KA5, RPS6KA6, RPS6KB1, RPS6KB2, RPS6KC1, RPS6KL1, RSKR, RYK, SBK1, SCGB2A1, SCYL1, SCYL2, SCYL3, SGK1, SGK2, SH3BP4, SH3BP5, SH3BP5L, SIK1, SIK2, SIK3, SKAP1, SKP2, SLAMF6, SLK, SNRK, SNX16, SPHK1, SPHK2, SRC, SRMS, SRPK1, SRPK2, SRPK3, STAP1, STAP2, STK10, STK11, STK11IP, STK16, STK17A, STK17B, STK24, STK25, STK26, STK3, STK32A, STK32B, STK32C, STK33, STK35, STK36, STK38, STK38L, STK39, STK4, STK40, STKLD1, STRADA, STRADB, STYK1, SYK, TAB2, TAF1, TAF1L, TAOK1, TAOK2, TAOK3, TBK1, TEC, TEK, TESK1, TESK2, TEX14, TGFBR1, TGFBR2, TIE1, TK1, TK2, TKFC, TLK1, TLK2, TNIK, TNK1, TNK2, TPD52L3, TPK1, TPR, TRAF3IP3, TRIB1, TRIB2, TRIB3, TRRAP, TSKS, TSSK1B, TSSK4, TSSK6, TTBK1, TTBK2, TTC33, TTK, TWF1, TWF2, TXK, TYK2, TYRO3, UCK1, UCKL1, UHMK1, ULK1, ULK2, ULK3, ULK4, VRK1, VRK2, VRK3, WEE1, WHR1, WNK1, WNK2, WNK3, WNK4, XYLB, YES1, ZAP70, ZC3HC1, ZMYND8
